Gene lists read by software from the paper's tables and supplementary files (Rummagene). Names were converted to human gene symbols, whatever the organism studied; row order is not kept.

Genes (7): GAPDH NFKBIA CCND1 CAV1 PSMB8 FN1 CD44
Column: fcell-10-1047119.pdf-3-FC

Genes (7): SQSTM1 NFKB1 HIF1A BIRC3 NFKB2 S100B FGF2
Column: fcell-10-1047119.pdf-3-HomC

Genes (6): ACTB BSG CAV1 ANXA2 NDUFB7 NDUFS6
Column: fcell-10-1047119.pdf-3-HTC-B

Genes (8): KMT2A KMT2C HNRNPU THBS1 VEGFA FOXO3 MDM2 EP300
Column: fcell-10-1047119.pdf-3-SpC

Genes (8): ANXA2 PIK3R1 CAVIN1 PTPN11 FN1 CAV1 FGF2 DCN
Column: fcell-10-1047119.pdf-3-preHTC

Genes (8): TIMP1 B2M BMP2 NFKBIA GAPDH ICAM1 NFE2L2 THBS1
Column: fcell-10-1047119.pdf-3-RegC

Genes (6): ATF4 ENO1 GAPDH DDIT3 JUN XBP1
Column: fcell-10-1047119.pdf-3-ProC

Genes (8): VEGFA RACK1 LDHA FN1 PGK1 GAPDH ENO1 PKM
Column: fcell-10-1047119.pdf-3-MirC

Genes (293): CCNB1IP1 ANGPTL4 SH3BGRL3 FRZB CRISPLD1 COXFA4L2 SH3BP5 HNRNPA2B1 BEX3 CPE DLX5 ITM2B FDPS HMGN3 DYNC1I1 LSP1 ZFAND2A CFL1 CP CAV1 SHMT2 CD63 DDIT3 SERPINA5 CD59 EGLN3 ACSL3 BAG3 LMAN1 MGP PRDX4 SERP1 COL2A1 RELA GSTO1 COMP METRNL ATP6V0E1 CHRDL2 ENO1 GADD45A UFM1 EIF1 COL9A3 GLRX DEPP1 INHBA HILPDA CEP57 TOMM20 PPIC MRPS6 NUPR1 IER5 TUBB4B COPS2 MT1F STK26 SQLE CAMLG SPARC ENO2 RGS16 CTSK TUBA1A MT2A UPP1 STC2 CTNNA1 FBXO2 SOD3 CRYAB SCD DCN ZNF395 MATN3 NOP53 IGBP1 SLC26A4 VDAC1 UBC VEGFA FAM13A DBI CAST ISLR SLC7A2 PTMA CRTAC1 CST3 TAF1D BTF3 TMEM98 MDFI RORA ATOH8 PLA2G2A RACK1 CD99 TF FGFBP2 PHF1 P4HA1 HAPLN1 PPIA ERRFI1 UBXN1 GAPDH SNAI2 SLC3A2 RNF114 BNIP3 FN1 IDI1 TLE5 CAVIN3 LOX UACA HMOX1 GBE1 ERG28 CD14 COL9A2 RRBP1 MXI1 IGFBP7 S100A11 TSPYL2 TSPO CCDC85B C11orf96 APOD LDHA FAM162A AEBP1 NDRG2 NDRG1 CYTL1 PGK1 WWP2 POLR2L EIF3E EDIL3 SDC2 S100A1 PFDN5 SNORC PRG4 FADS1 SEC61G ATP5MC2 SCRG1 CHI3L2 PCOLCE2 MIA TNS1 CSRP1 MTHFD2 ISG20 TSC22D1 PRDX1 LDLR TPI1 COPZ2 TMEM45A PABPC4 IER3 NFKBIA NPM1 DHRS3 POLR1D NUCB2 AHNAK2 ATP5F1E VEGFB DNAH11 GOLIM4 ADSS1 GPI SRGN ADM S100B ENHO CLEC3A CACYBP EIF4B CYB5R3 ENPP1 CCNI SYF2 NCOA7 PLAC9 SERF2 CD55 FDFT1 SERPINA1 NXPH4 RPN2 DARS1 CHAD EIF3I FOSB RETREG1 ANP32B HMGCS1 S100A6 MXRA7 SLC14A1 WDR45B PYGL ANKRD37 TCEAL9 ANXA1 SH3BGRL CANX NFKBIL1 CDA FAU LGALS1 AK2 MDM2 CHI3L1 SLPI FST IRF1 VIT MAP2K6 GALNT15 SMIM26 PIM3 LTBP1 FHL1 RNMT RABAC1 LUM ITM2A INSIG1 PPP1R15A SLC39A14 MXRA8 PGAM1 CIRBP GPC6 SNRPD2 RSL1D1 DDX18 SOD2 MAGED2 CYBRD1 ADIRF ECRG4 CFH GSTP1 GBP2 NFKBIZ TUBB2A RSL24D1 MIF SOX5 CALM1 P4HA2 PDLIM4 ARLN RGCC RGS10 TIPARP NT5C3A PCOLCE BOC PNRC1 LRRFIP1 SCIN S100A13 SERPING1 SLC25A37 MSMO1 SAT2 SEPHS2 SLC26A2 ITM2C HMGB1 PCSK1N CDK2AP1 CCN5 ETS2 IER2 RCAN2 SSPN OMD SMIM3 H1-2 CILP RBP4
Column: Table1.XLSX-HTC-A-Unnamed_0
Caption: Click here for additional data file

Genes (495): ATP5F1E NHERF2 NR4A1 TMA7 TNFRSF11B DCXR FOXC2 MAFB ST13 ACTB CAMK2G FXYD1 OGN LSM4 BSG IRF1 PIK3R1 HMGB1 SCN1B VKORC1 S100A4 CYSTM1 DDR2 UBL5 TIMP3 CANX PSMC5 TF COMP EGR3 NPC2 TBC1D1 EFHD1 NCOA7 CST6 CYB5R1 RACK1 NT5E CAPG CCN6 BNIP3 FIS1 SPINT2 CCN1 POLR2A MT1X TALDO1 DAB2 C1R KRTCAP2 TXNIP PRDX4 DARS1 ID1 CRACR2B PDPN TMTC1 IL1R1 PARK7 TNS1 GPX3 NTHL1 SLC7A5 EID1 ECRG4 C6orf89 PPP1R15A SLPI CHAD CRIP2 FXYD6 RORA SLC14A1 AHNAK2 ELOB S100A13 LRP10 MEF2C CCN2 GBE1 ATOX1 HNRNPM CILP SLC16A1 TSC22D3 LRPAP1 CYTL1 S100A1 MELTF CNMD POLR2L SYNE1 P4HA1 CCDC68 PRDX5 BTG1 STK17A NDRG1 TMEM45A SDF4 DUSP1 KLF2 FUS TPT1 DDIT4 SH3BP5 SMIM3 TSPAN13 CCNG2 STMN1 COX17 TRA2A NASP NDUFA1 S100B KLF6 ITM2B ARL2 EMC10 NTRK2 BRD2 DNAH11 CD320 PLK2 BGN DAP TIPARP MAML2 SNRPG SYF2 SCRG1 TSPAN3 CCDC107 ANXA7 REXO2 HMOX1 PDE4B AP3S1 CYBRD1 PRELP CCNB1IP1 TM4SF1 ADM COPS2 PHLDA2 ANKH GNPTG SDC2 ADAMTS1 LGALS3 CD81 SOX4 CAPS IBSP LOX ADPRHL1 FTH1 YME1L1 CAPN2 ATRAID CYB5D2 CCND3 COMT HMGN3 IBTK H1-0 EIF1 FAM162A OSMR PNPLA2 SOD2 HSD17B10 PNRC1 SOD3 PLCB4 SRPX2 GALNT15 PID1 CCDC85B IER3 GNAL H3-3A COLGALT2 RNF130 SNORC BEX3 AEBP1 MIF GPI CDK2AP2 RNMT ITM2A SOX9 GLIPR1 LVRN GSTP1 IFI16 ATP1A1 CDK2AP1 TFPI COX6C DKK1 PSMB6 LRP1 GDF10 DYNLRB1 C11orf96 COL2A1 ERG PNKD IFRD1 FHL1 CD59 FAM13A CHID1 ANXA5 MIDN NUPR1 FBXO2 SLC25A37 TES BANK1 NEBL PLXDC2 LRRFIP1 SEMA3E FGFBP2 FGF2 UACA FZD9 MYDGF FOXA3 OMD ANP32B CALM1 DHRS3 PGK1 RGCC FOS ERO1B IGFBP7 CYB5R3 DDIT4L PMP22 APLP2 BUD23 SCUBE1 CAV2 MT2A MT1F VIM TENT5A S100A10 ANXA2 MRPL20 SERPINB1 TIAM2 ANGPTL4 SEC61G BCAP31 TPM2 CCDC88A INHBA GLRX PLD3 FGFR2 COXFA4L2 EIF3E LMAN1 SEC11C ZNF385B PSMB3 STK38L OPHN1 METRNL LUM SRP14 TMEM123 INSIG1 SLC29A1 MT1M JUN NDUFC2 KCNMA1 F13A1 PRG4 GPAA1 DSTN CRLF1 ID3 LBH PCOLCE2 SLC39A14 HS3ST3A1 H2AC20 MAP2K6 SCIN GYPC SLC20A1 DLX5 P4HA2 OAZ1 ZFP36L2 TAF1D ERRFI1 VAMP8 GCHFR FST IQGAP1 ARID5B UTRN SMARCA1 CRYAB CIRBP CLU CALM2 SLC44A2 ATP1B3 HILPDA RBX1 ZNF395 GAPDH RARRES2 CLK1 ECHS1 EPB41L2 SKIL SQSTM1 CAPNS1 JMJD8 PIM3 TMEM59 CST3 RAPH1 ATP1B1 RETREG1 MYL12A NNMT SHMT2 TMED10 GPBP1 GBP2 COL6A2 TMEM14C SLC3A2 PLA2G2A S100A6 THBS1 NDUFA3 CSRP1 SERPINA1 RAMP1 SSR4 NGEF MFGE8 ENO1 ATP5ME GSTM3 NUCB2 PLAC9 AHNAK ITPRID2 SERPINE2 CSTB SAT2 GABARAPL2 MYOC VEGFA MIA IER5 TIMP1 USP53 CILP2 NDNF CTSB ATP5MF POLR1D CFL1 FRZB KRT18 CAMLG GPRC5A APOD TOB1 IVNS1ABP IFITM3 DDX24 RABAC1 POLR2K TTLL7 AKR1C2 RSL24D1 CRTAC1 SERF2 NFKBIA MYL6 SYTL4 FKBP8 NEU1 WWP2 MTHFD2 CITED2 SPOCK3 TSPO RSRP1 PCOLCE LDHA TAGLN FURIN ADSS1 PTMS PDE4DIP CD151 CCNI LAMP1 ZBTB20 RSL1D1 PDLIM4 VAV3 CPE TMEM219 SLC40A1 TPI1 GADD45A TMEM176A CCDC80 CHI3L1 GADD45B CLEC3A HBP1 CHI3L2 NDRG2 ID2 CAV1 PSMA7 BTG3 FLNA UGP2 CLVS2 LSP1 CETN2 MRPL41 EMP3 RGS16 NDUFB1 DEPP1 SPARC FCGRT PEBP1 HINT1 HEXIM1 PRDX1 ENO2 CD63 TNFRSF12A SRGN FGFR1 MATN3 INTS6 NXPH4 SCARA3 SSR3 TSPAN6 FOXP1 SERPINI1 SPP1 KLF10 ENHO NDUFB7 ADI1 SH3BGRL3 ITM2C TMEM147 FIBIN NABP1 SNRPN STC2 NPM1 ENPP1 CFH DUSP14 S100A11 NDUFS6 NDUFB10 CD99 TRIB1 TBCB TNFRSF10D RPN2 RBP4 NFKBIZ TCEA1 PPIA COL10A1 CDA
Column: Table1.XLSX-HTC-B-Unnamed_0
Caption: Click here for additional data file

Genes (403): PRELP RERG CD99 SULF2 COL6A2 PCOLCE2 NFIB PRG4 RND3 CD59 SSR4 NRBF2 ITM2A DAP CCND2 PALMD STC2 CDK2AP2 GEM SLC40A1 GBP2 TMEM176B CHAD JUN MIA ITGA10 BARX2 AHNAK2 SQSTM1 FKBP8 PLEKHA4 GPX3 FKBP5 TPM2 TCF4 SERPINA1 VKORC1 FHL1 MAN1A1 FOSB MAOA MMP3 TUBA1B CLEC3A HTRA1 C1orf21 DDX24 NFE2L2 MGP LHFPL6 SVIL S100A1 FST INSIG1 COL12A1 YIPF5 ERG MAML2 PMEPA1 UGP2 FGFRL1 IGFBP2 ZBTB16 CD151 PACSIN2 FURIN TSPAN6 EGR1 CRTAC1 NFKBIA LMAN1 SKIL BRD2 EMP3 MT1M CCNL1 EEF1D SEMA3E ADM RABAC1 DYNLRB1 NFKBIZ PLAC9 DDR2 COL2A1 CHRDL2 ERRFI1 DST TMEM59 CAPG SH3BP5 NR4A2 PIEZO2 SOD3 CDK2AP1 SLC14A1 PSME1 FGFR2 TPT1 SLC25A37 SSU72 ZKSCAN1 CLU RCAN1 NDRG2 ISG20 GDF10 AKAP13 C1R TF FARP1 RBP4 LDLR JUND TOB1 OSER1 IGFBP6 ANXA2 SELENOS LRRFIP1 GPM6B HLA-B GCHFR SPAG9 WSB1 EFHD1 BZW1 TIMP4 UACA BNIP3 NR4A1 HNRNPDL GPC6 SRSF3 ATOH8 ABI3BP CETN2 MELTF SRM NPDC1 KRT10 UBB NGEF LARP6 LTBP3 KIF2A ITGA5 MPST INTS6 ATP1B1 FXYD1 DSTN CNN3 TBCB NBL1 ACSL3 EID1 ID1 SLPI TSPAN13 PDPN KLF10 ADAMTS1 HLA-E LTBP4 PMAIP1 SCARA3 DCN MFGE8 HEXIM1 IER2 SRSF7 BHLHE41 CCDC186 RHOQ PCF11 ARID5B S100B PPP1R3C NPC2 ID3 PLAGL1 PID1 JUNB TXNIP CP TUBB2A S100A13 COMP DPYSL3 STK38L SPARC TTLL7 PRDX4 CITED2 CYB5D2 CYTL1 YWHAE THBS1 TMEM45A MT2A TSPAN3 DCXR SPTY2D1 FIBIN ITM2C CFH FGFBP2 CALU ACTN1 HS3ST3A1 CAV1 SLC39A14 CUTA CPE DUSP1 CILP SCRG1 SSR2 FBXO2 SNORC MRPL41 CST3 LDHA FOXP1 FCGRT BMP2 CDON CACYBP FBXO32 IGFBP5 FOXC2 PKM TIMP3 CDA COMT MRPS6 OMD LRIF1 ATF3 VIT NCOA7 ADIRF APLP2 A2M RHOC CCDC107 RAMP1 DDX21 MT1X BTG3 TGFBR2 FADS1 SPTSSA TMEM147 INHBA LIMA1 NTRK2 RIOK3 UQCR10 TRA2B IRF1 LGALS3 CD44 NUCB2 MAP1LC3B RGCC TSPO ZNF385B CDC42EP3 DDX3Y DDIT4L GAS1 CALD1 GJA1 RETREG1 COLEC12 MYDGF CHI3L1 PCSK1N BCAT1 SERPINA5 COL9A3 PRRX1 AEBP1 APOD HLA-C QSOX1 IER3 TPM1 WWP2 CYCS DDIT4 SLC25A6 FOS MT1F ICAM1 RPN2 ADK SOX5 SLC29A1 DLX5 RHOB ZFP36L2 C11orf96 RGS16 SNU13 CYB5R3 TSC22D3 SERF2 MAFB PCBP1 LDHB HDDC2 PRPSAP1 CUX1 SLC26A2 B2M MAF MAFF AP3S1 NTN4 MXRA7 S100A10 UBC CCDC124 EIF3J CTH TFPI CCN2 GLI3 BUD23 TKT CD81 ARF4 AKT3 SLC5A3 PDK4 ACTB TUBB2B TES LY6E DDIT3 PTPN11 PTGES3 SEMA3A CCDC80 PEBP1 ACAN ITIH5 MAPRE2 NDNF MAP2K6 EPB41L2 CYBRD1 GABARAPL1 NEBL CHI3L2 SOD2 MT1G IDI1 TMEM176A FDPS MYADM ANGPTL4 PTPRD PTPN22 BEX3 SRGN MXI1 SNRPN CEBPB MT1E LOX GLIPR1 AOPEP GSTM3 TIMP1 CKB ATP1B3 FKBP4 VCAM1 FRZB NNMT GAPDH SERPINH1 PGM2L1 IBSP SCD SOX4 STIP1 OGN ACTG1 ECRG4 PIM3 TMED10 POLD2 SNAI2 SCIN IL1R1 NHERF2 CRIP2 PDE4DIP
Column: Table1.XLSX-RegC-Unnamed_0
Caption: Click here for additional data file

Genes (378): NXPH4 CYTL1 COLGALT2 COMP HAPLN1 PPP1R15A RNMT TPM1 POLR1D RERG PER2 JUN MT1M TSPAN6 CALD1 MCFD2 GBE1 ATRAID SULF2 RGS10 PRDX6 HLA-B NACA SPARC S100A6 FCGRT IBSP CKB CCNB1IP1 WDR45B ABCA5 GOT1 UBE2M ATP5MC2 DDIT3 NFKBIL1 GOLT1B CREB3 CDA CDV3 PNO1 SPINT2 ADIRF NXT1 MXRA7 RARRES2 KDELR1 RNF114 CTSK LGALS3 DDX18 METRNL NFIA HLA-E SLC25A37 ISG20 ACP1 STC2 CSNK2B PIK3R1 CHI3L2 ENPP1 TAF1D PRG4 MELTF PGM3 BEX2 BEX3 TGFBR2 AK2 TIMP2 HMGB1 CCNI NIFK CEBPD MXRA8 RBP4 UBC ERO1B EPB41L2 PDPN SCD WWP2 BTF3 ERO1A PPIB IFRD1 SEC61B BNIP3L BNIP3 SCRG1 VIM PGK1 UFM1 SAT2 GPRC5A TIMP3 EIF1B LTBP3 ARL6IP5 CCN6 PTMA PAM TMF1 RNF181 ANP32B TARS1 SERF2 UACA ITM2A BSG NTRK2 SEPHS2 ANXA1 CAMLG FAM162A CD81 KLF2 POLR2L YIPF5 MT2A UPP1 DST NDRG1 TENT5A S100A1 GOLIM4 FOS ITM2B SERPINA1 ANKRD37 PGAM1 DPCD TM4SF1 PLAC9 FADS1 NDRG2 VDAC2 EIF3M SYF2 ITGA10 KHDRBS1 INSIG1 TNS1 GPC6 CST3 B2M MANF PCOLCE EIF2S2 CYB5R3 GAS6 HTRA1 S100A13 ACTG1 H2AZ1 SOX4 SRP54 MGP ITM2C ADSS1 NUPR1 TRA2B GSN DDIT4L SELENOK ADI1 TSPO LY6E RGCC GAPDH IVNS1ABP ARL6IP1 LUM MED10 GADD45A MT1X CLEC3A SMIM26 RND3 GADD45B GNL3 CCDC80 PCNP TMEM258 CHMP1B HILPDA TMT1A MTHFD2 RAMP1 CEBPG OMD TCF4 MAFF ENO2 PDK4 LRIF1 CCDC59 RSL1D1 ODC1 ARHGEF2 DARS1 CHI3L1 DDX3Y APLP2 GPI TUBB4B CCDC85B UBE2R2 MIF RFNG CEBPB RIOK3 EIF1 SEMA3E PRRX1 COL11A1 SSR2 MAGED2 SEC61G SRGN TOMM20 FHL1 COL27A1 NFKBIZ GSTO1 PDLIM4 GRN ATP6V0E1 ATF3 BCAS2 C11orf96 FBXO32 VDAC1 GALNT15 LARP6 ARF4 SLC3A2 CYCS EIF4B PNRC1 PCBP1 AEBP1 COPZ1 GLRX LOX RHEB ATOH8 ECRG4 MXI1 CILP INTS6 UTRN NRBF2 DDX21 CHAD LDHA PRKAB2 CIRBP HAX1 ZFP36L2 CLU NET1 SCARA3 OSER1 ZNF385D SLC5A3 IER2 SOX5 NFKBIA SF3B5 CIAO2B CANX FGFBP2 KRT10 HERPUD1 INHBA RNF7 CKS1B RSL24D1 CDK2AP2 S100B CD59 SNU13 CYBRD1 SPCS2 CAMTA2 RAB1A CCN1 ATF4 TSC22D1 MAP2K6 IGFBP6 FDPS YARS1 COXFA4L2 SAP18 EIF4EBP1 SESN2 AMD1 FMOD RPF2 TCEA1 A2M ARLN SCIN EGR1 FST MLF1 PHGDH DHRS3 SMIM3 RNF187 CAPG SRPRA COL2A1 ANKH CD63 NPM1 VEGFA SDF2L1 XBP1 JUND EDIL3 CRTAC1 HNRNPC NDNF MAP1LC3B BUD31 LMAN1 P4HB P4HA1 UBE2D3 RHOB COLEC12 GDF10 EIF3I SPTY2D1 SH3BGRL3 TNFRSF11B MIA ENY2 TPI1 LRRFIP1 AHNAK SHMT2 IER3 SRP72 PMEPA1 TGFBR3L SRSF3 ZC3H15 CD99 OGN P4HA2 SOD3 UBE2B KDELR2 SPEN BMP2 SERP1 SLC40A1 SERPING1 TIMP1 CCDC88A FOSB COX7A2L NOL7 ISLR SELENOS CCT8 BFAR ENO1 ADM LTAP1 ERRFI1 CHID1 COPS2
Column: Table1.XLSX-ProC-Unnamed_0
Caption: Click here for additional data file

Genes (393): TAF1D GLRX NFKBIL1 CACYBP APLP2 TGFBR3L EIF4B EIF1 KHDRBS1 PTMA CHI3L1 SOX5 CCNB1IP1 TNS1 CCDC85B TSC22D1 CIB1 RFNG KIAA0040 CLU FOXC1 MT2A TCF4 PHLDA1 EZR ERO1A LUM CCNI ATOH8 HIF1A TMBIM1 UBXN1 UPP1 PRKCA CHD2 CCN6 RRBP1 RPN2 LDLR BAMBI HNRNPA3 HILPDA NFIA TUBB EDIL3 GLS CD44 DNAH11 NPM1 RNMT FN1 KLF6 IGBP1 P4HA1 FST WBP2 SPARC ZNF385D UBE2S MIF NRN1 PHC2 POLR1D MXRA7 TRPS1 HTRA1 DDX5 BHLHE41 RNF187 MGP IER5 GPBP1 TIMP3 SON ARID4B STK38L MCRIP2 BTG2 NFE2L2 FKBP5 GDF10 PLAC9 SPAG9 YWHAB IVNS1ABP VEGFA ITGA10 GEM S100B PCF11 KLF4 BPTF EIF4G2 TCEAL9 TOMM7 RNF7 ACTG1 ISG20 CNN3 EFHD1 GOLGB1 AFDN VGLL4 CHRDL2 NUCB2 PMEPA1 FBXO30 CDA SERPINH1 COL6A2 VEGFB AIP COL2A1 ANKRD37 SOD2 RHOC SULF2 SEC61B CUTA ENO1 NDNF LETMD1 DSEL MXRA8 CD81 RCAN1 SCARA3 IBSP GOLIM4 HMOX1 YY1 ECRG4 SPAG4 EIF3H PRDX1 CD99 PPP1R10 TPI1 CDKN1A PRKAB2 TSPYL2 SAT2 CLK1 GPI ETFB NACA BMP2 SEMA3E AHSA1 RNF114 DDIT4 RTN4 LDHB PGAM1 SOX9 SLC2A1 MXI1 PDLIM4 SPEN ADM IRF1 SYF2 NFKBIA SLC25A37 ACAN NNMT WDR45B AK2 CCDC88A COX7A2L PDK4 COL11A1 MT1M HNRNPA2B1 MAGED2 GPX3 BTG3 ADIRF OSMR TIAM2 HBP1 HMGCS1 TCP1 LDHA SLC39A14 PFDN5 NFKBIZ TNFRSF11B LMNA TOMM20 SFPQ SAP30 EIF3D COL9A3 THBS1 FAU ATF4 RSL24D1 CD63 SSR2 INSIG1 ATP1B1 PCNP IDI1 CHAD CHID1 DARS1 MT1X ORAI3 GALNT15 IER3 MMP3 FIBIN FAM162A UBB HNRNPAB SNRPD2 SH3BP5 INHBA BTF3 CAMLG DDX3X COPS2 WWP2 ZCCHC7 RACK1 ETS2 SERTAD1 CALM1 ISLR STK26 GAPDH S100A6 INSIG2 SMIM26 PKM CLEC3A CD14 SQSTM1 PRG4 CFH PLXDC2 MAP1LC3B CIRBP CLMP HNRNPU HMGB1 CAV1 ARGLU1 DDX24 ERRFI1 DCXR MRPS6 ITM2B HES1 H1-2 BNIP3L RSL1D1 GLIPR1 PPP1R3C B2M FHL1 CYTL1 SHMT2 SERF2 CCN2 EIF4EBP1 POLR2L RSRC2 CRYAB CHI3L2 FAM13A MANF BOC CFL1 PA2G4 DSE COLEC12 STIP1 VDAC1 COX7C TUBA1A CTSK MRPL18 ACSL3 TMT1A ZNF395 MSN AOPEP ATP6V0E1 OMD PRR13 CHORDC1 PGK1 PDIA3 SYNM MIA ANP32B PYGL DUSP1 CEP57 ENO2 FBL ANKRD11 ZFAND2A ENPP1 HNRNPM CIAO2B MAP2K6 HIVEP1 SLC40A1 C19orf53 DEPP1 SMIM3 SLC25A3 NSA2 EPB41L2 BNIP3 DHRS3 SCD SNRPA QSOX1 MMP24OS GPC6 LOX CALR ADSS1 PRRX1 SQLE EIF3E RGS10 STC2 ELF3 HAPLN1 TIMP4 PDIA6 SLC16A3 CRTAC1 MT1E PPP1R15A FGF2 TOP1 FKBP4 TIPARP EIF5 LTAP1 CP TIMP1 NXPH4 SDC4 WTAP ANGPTL4 FADS1 TGFBR2 CDO1 TMOD1 NUFIP2 CTSD EFNA1 DDIT3 C1orf21 BHLHE40 AIMP1 ARLN GBE1 DST BEX3 C11orf96 YME1L1 RBP4 NDRG1 EGLN3 BFAR COXFA4L2 MAOA PCOLCE ATP5MC2 FDPS SYNPO MED13 VIM CFDP1 BAG3 CALU DYNC2I1 METRNL RGCC IER2 SCIN COL27A1 GSTO1 TSC22D3 NOVA1
Column: Table1.XLSX-MirC-Unnamed_0
Caption: Click here for additional data file

Genes (815): YIPF4 NRDC PGAM1 NHP2 DGUOK CNN3 CLIC1 RBM39 PSMB6 CEP126 CHCHD2 FTL ARL6IP4 S100A10 FXYD1 RBM8A CALD1 YBX1 NDUFA2 CDK2AP1 H4C3 ATF3 NOP56 LOX SEC61G PSMC5 SNRPD2 PDE4DIP EIF3E GPATCH2L CAPN7 PPCS COL27A1 SMDT1 NABP1 PHPT1 PLAAT3 GPRC5A COX6B1 MPC2 SBDS PRPSAP1 TMEM256 RNMT PLP2 PPDPF FLNA H1-2 MIF CAV1 NDUFB8 HP1BP3 HSD17B10 S100A11 MRPL20 ATP5F1E SYNE1 DDX18 SUMO2 KMT2A TRMT112 CILP2 TOMM20 YWHAE PUM3 H1-10 H3-3B GLRX SNU13 MMP3 VDAC2 SRSF10 INHBA MMADHC BNIP3 CENPX TRIM8 CACYBP PDLIM4 ID2 TRIP12 COL6A1 VKORC1 MLF2 NKTR MDM2 ERO1B CHD9 TUT7 TSC22D1 PLA2G2A PDCD5 SNRPB TMEM219 TMA7 EIF1B DEK TPT1 ZNF638 COX6C GPATCH8 REV3L TUT4 CKB LGALS3 ATP6V1G1 BOD1L1 SCRG1 MYADM GAPDH ATP1A1 SNRNP200 FXYD6 ARF4 LAMTOR4 PRDX5 FGFR1 ATP2B1 SRP14 GALNT15 INTS6 RERE ATP6V1F SELENOK MIA NCKAP1 PSMB3 AKAP9 USP34 EEF1A1 ETFB COL11A2 SNORC DLG1 EP300 SLC35E3 EPM2AIP1 VEGFA RAB2A GPATCH2 EDF1 DDR2 ASXL1 BRK1 ACSL3 KRTCAP2 HNRNPK FUNDC2 CHCHD10 NFAT5 NOP10 TSPO COL11A1 ARID1B SRPRA TSC22D2 ABCA5 EIF3I ATP5MC3 COX7A1 DIS3 ACTN1 ASS1 TTC14 SLC7A2 TALDO1 HSBP1 RBP4 COPZ2 PTMS IRS2 NDUFC2 POLR2L HNRNPU MBTPS1 ANAPC11 GOLGB1 PDCD7 UBL5 BDP1 CSNK2B ACTB UXT MRPL51 UQCR11 TCF25 TUG1 PGK1 CFL1 PTMA ATF6 COPS9 MACF1 FNBP4 CHD2 ESYT2 VAMP2 ZFYVE16 MKLN1 MYL12B STAG1 RNF7 CAVIN3 ITM2B ARHGEF2 PEBP1 SFT2D2 IFITM2 IFITM1 PMP22 DYNC2I1 ATP5MJ CARHSP1 LTN1 MAGED2 RIF1 FNDC3B ZBTB16 NDUFAB1 CALCOCO1 SOX9 NNMT GNAS NINJ1 NAA38 IBSP ANXA2 GPX1 EID1 ATP5PF SETD5 SEC11A SLC25A6 EMP1 C11orf96 LAMB2 FAM53C ACOT13 MT1X GOLGA4 TAGLN2 CYB5R3 PCBP1 KAT6B DSE AFF1 MEA1 PNISR COXFA4L2 RRBP1 CCDC88A DYNLRB1 USP47 HMGN2 BRD10 SOD1 DCTN3 CCNK PLK3 DCXR ADIRF CLTA GADD45B SLC25A3 OFD1 NUDT4 RSRP1 SMIM26 FAU KDM5B MZT2B ATOX1 NDUFB1 PCDH9 CDKN1A TARS3 CNBP SCAND1 TMEM147 DSTN PFDN5 FBL ATOH8 PLOD2 BEX3 TSPYL2 PLXDC2 FXYD5 B2M RNF181 NUFIP2 PLAC9 CALM2 EIF3K RRAS IER3 ITGA5 NDUFB11 ARPC2 GABARAPL2 GATAD1 CAND1 ZNF800 GADD45GIP1 RNPC3 FIS1 MICOS13 NOVA1 FHL1 GCC2 TIAM2 NDUFB2 SLC3A2 KNOP1 NDUFB6 AFDN TPD52L1 S100A13 BANF1 GOLGA3 GLO1 ARPC3 TRA2A BNIP3L EIF5B RAB1A PRDX6 PYURF SERPINA1 HLA-C SOX4 MRFAP1 RAF1 PRKCA CIRBP UBC NPM1 RAD23A MAML2 ZFC3H1 ATRAID ASH1L ID3 MRNIP CEBPD GSTP1 RPA3 COX7A2 TUBA1C HINT1 SF3B6 BRI3 WDR73 SON UQCR10 CCNL1 MGP EWSR1 EIF3J ZBTB10 FRZB IARS1 PPP1R15B TTC19 SH3BGRL3 NDUFB9 COX5A H2AJ ATP5MK TLN1 WSB1 RACK1 LAMTOR5 MBNL1 PSMB1 SBNO1 SRGN UBR5 GNAI3 GLG1 NCOR2 SET AHI1 PSMA7 HNRNPA2B1 FOXO3 PPA1 MRPL41 NFATC1 RAC1 NSA2 TFRC CFAP36 ATP5MC1 HUWE1 BZW1 RHOC MRPL18 PNKD BTG3 KMT2C TMEM258 HNRNPA1 PPIA TIMP4 NDRG2 PA2G4 VPS28 GPX3 ANKRD12 ARGLU1 CP ATOSA ATP5MG PCF11 MT1M NMT1 CHMP2A PLIN2 ANKRD28 NENF COX4I1 MELTF MPHOSPH8 SPAG9 DBI MRPS6 FGFBP2 NCOA7 GPC6 ANAPC16 PSME4 NDUFA1 NEDD8 TBCB FTH1 NDUFS6 ATXN2 UBAP2 VCP ATP5PD NACA ESD ZRANB2 RSL24D1 CDKN1C CWF19L2 MORF4L1 SLPI ATM SSR4 METTL16 EMC4 C6orf62 FNIP1 EIF3L ATP5IF1 CEP95 CYTL1 JUND CCN1 CPEB4 GLS TPM2 SAP18 ATRX TMEM14C SYNM PRPF38B BUD31 CDK12 TF COX6A1 CEMIP2 TRIP11 KANSL1L BLVRB MT1F PRP4K CKS1B AHNAK2 VAMP5 CD44 ANP32B USP15 EEF1B2 COX8A RAB34 CD63 TCEAL4 MYL12A BBLN TCEAL2 DYNLL1 PARK7 PFDN2 MRPL40 SMIM3 CRYAB PER3 TRIM38 ABI2 TMSB10 SOS2 SLC16A1 ARF1 SIVA1 S100B IFRD1 GSTO1 SELENOM TRAPPC2L GTF2A2 SLC38A2 CDK2AP2 TSC22D3 POLR3D PSME1 H3-3A COX7C SPG7 BTF3 ANKRD11 RSBN1L ATP5F1A HLA-B ST13 SUN2 CIB1 PKN2 NDUFC1 PPP1R10 DAD1 PPIB TUBB RNF217 TMEM179B MED13L POLR2I UQCRQ GPBP1 SREK1 SF3B5 SEMA3E TRIR S100A6 APP SMCHD1 KDM5A IFI27L2 USP8 ANXA5 SEC24D CYP20A1 DDX46 FBXO2 PIK3R3 POLR2K UBA52 NDUFB10 GUK1 H2AZ1 ATP6V0E1 DDX24 PNRC1 EIF3H COXFA4 KDELR1 RGS10 CHD4 ROMO1 TRA2B PSMB5 ITPR2 TOMM7 RBM23 UBXN1 SFPQ ZNF791 CRIP2 POLR2A ATP5ME H1-0 SEM1 LAMTOR1 NPC2 DYNC1H1 MYL6 RSL1D1 PRDX1 TIMP1 ARL3 TRPS1 CFH AFF4 MT1E PUM1 SAMD4A ZMYM2 CYLD MYCBP2 JUNB AKT3 MDM4 TNRC6B SECISBP2 FABP5 NDUFS4 MXRA7 HOXC10 STAT3 S100A1 CAMLG JTB LSM2 NUDC TMEM14B UQCRH ELOB SUB1 GON4L SYNE2 AP3S1 CENPC SAFB2 ARLN ATP5F1D SMC5 EIF3G CCT4 C12orf57 LGALS1 YME1L1 EEF1D EIF4B NUCKS1 ADAMTS1 RBX1 SNRPG XRRA1 SPINT2 SMARCC2 PRG4 POMP DST TXN BHLHE41 ARL2 TCEAL6 ZKSCAN1 CAPG DAAM1 EFHD1 ENOSF1 DPM3 TUBB2A N4BP2L2 SLIRP QSOX1 NFKBIA OAZ1 CREBRF ARIH1 AGO3 COL9A3 PRDX4 PTGES3 ACTG1 C19orf53 CKS2 IFITM3 CHI3L1 MRPS21 CDC42BPA PKM UBB ECRG4 SNX3 GPX4 CD99 SOD3 MGST3 PHF14 LTBP3 SLC5A3 HNRNPD COMP NDUFB4 ZNF385D ATP5PO CD81 TMSB4X ITGA10 UQCRB CCDC66 ZNF207 LRP1 KRT10 NDUFB7 HIP1 CITED2 SPEN SEC61B LY6E CDO1 AAK1 HNRNPH1 EMP3 MYO9A CLIP1 IAH1 SNRPN PRDX2 DNAH11 ODR4 CCDC80 COPA CDK13 CRK COL6A2 CHAD NDUFA11 PNRC2 OST4 HMOX1 CRIM1 LDLR ALKBH7 COL2A1 ZBTB20 TLE4 CST3 CLEC3A NXT1 FOXP1 CUTA GEM RHOA TRIM44 MAFB COL9A2 PWWP3A UPF2 PIBF1 TMEM59 SF1 TOR1AIP2 BAG3 REXO2 FN1 ZCRB1 NEU1 ATP5MC2 NDUFS5 CD46 KRT18 MED13 COX14 RBM3 CAPNS1 SERF2 LDHA DDIT3 MDH2 NEBL SNRPD1 GFPT1 THBS1 TCEAL3 ENO1 MRPL33 TBCA RB1CC1 INSIG1 GNL1 RBM5 ACAN PDPN SLC25A37 FUS COMMD6 NSD3 RUNX1 LDHB KIDINS220 MMP24OS PDLIM5 RNASEH2C FAM162A GNAI2 SH3BGRL ID1 SNRPF PPP3CA RAMP1 RAN EIF1 FOS SNRPE CALM1 PHACTR4 ITPRIPL2 COX5B TNS1 COX7A2L TXNIP TAF1D PFN1 COX7B CCNI MT1G ERH CHI3L2 RABAC1 HM13
Column: Table1.XLSX-SpC-Unnamed_0
Caption: Click here for additional data file

Genes (325): SSTR2 MT1G IBSP CD14 LGALSL SLC3A2 LMNA AHSA1 HERPUD1 RGS10 CCNL1 ENO1 PHLDA1 DNAH11 H1-10 KDELR1 P4HB B2M FAM162A IER3 COMP NFKBIA ANGPTL4 BAG3 PCOLCE SQLE NKX3-1 CLK1 RSL1D1 ID1 RGCC PYGL LDHA OGN DDIT3 ID3 DCN SERP1 TMEM258 HIVEP2 ANKRD37 PPP1R15A QSOX1 CILP SDC2 CYTL1 SERPING1 METRNL DHX9 WDR45B TUBA1A PELI1 COXFA4L2 RCAN1 PDE4B BOC SQSTM1 RND1 CEP57 EPB41L2 ENPP1 MAP3K8 TUBB2A TIMP3 USP12 GSTO1 S100B REL PNRC2 SSPN ERRFI1 IFI16 SERPINE2 NFE2L2 PLEKHA4 DSEL TAF1D NFKB2 RNMT IRF1 CHD2 STK26 ACSL3 ZC3H12A CACYBP SCD PRDX1 PGAM1 CPE SHMT2 NOP53 HMOX1 GPI YME1L1 WTAP P4HA1 ATP5MC2 ISLR LOX FAU ARLN ADM BTF3 LDLR DARS1 DEPP1 TMT1A ENO2 SRGN CHI3L2 GADD45B LUM PA2G4 BIRC3 C1orf21 RFNG CFH TSC22D1 SAT2 RGS3 SCRG1 GLRX BMP2 CP NFATC2 WWP2 DDX18 CDA NTRK2 UBB BTG2 BAMBI NPM1 GPC6 SNRPD2 CIRBP CDKN1A G0S2 SOX9 TGFBR2 ZFP36L1 BCL2 TMEM45A AK2 NFKBIL1 CCDC85B TGFBR3L MSN TCEA1 ATOH8 CD83 INO80D PFDN5 HNRNPU CCNB1IP1 SFPQ STC2 SYF2 ARID4B P4HA2 INTS6 CHAD DYNC2I1 GEM CEBPD SEC61G TIPARP PLA2G2A IDI1 FADS1 MXRA7 NUPR1 BEX3 KLF4 JUNB HNRNPC TIAM2 BNIP3 KLF6 ITM2A GPBP1 POLR1D MCFD2 CAMLG LRRFIP1 MGP FGF2 UBXN1 CNN3 CANX KIAA0040 IGBP1 ZFAND2A BTG3 ACTG1 EZR ISG20 PLAC9 LGALS1 INSIG1 IFITM3 PRG4 TM4SF1 PTMA SOX5 ADIRF SELENOS VEGFB MXI1 CDO1 COX7A2L RSRC2 DBI CCN2 EIF4B FIBIN BAZ1A ANP32B ID2 CBR3 HILPDA VDAC1 ADSS1 DDX5 RIPK2 SPEN HNRNPA3 SERF2 COL27A1 TNFRSF11B FN1 FTH1 NDRG1 CYLD GBP2 MIF GAPDH EDIL3 SLC7A2 COX7C CCNI TAPBP VEGFA CTSK MAOA MAP2K6 COPS2 NXPH4 SERPINA5 ARRDC3 INHBA PPP1R3C COLEC12 NNMT TCEAL9 SMIM3 PPP1R10 FOXA3 LMAN1 KDM6B NFKBIZ SH3BP5 COL9A3 HIF1A MIA TOMM20 PGRMC2 RACK1 CCN6 MT2A CST3 SERTAD2 ITIH6 SDCBP BCL3 PGK1 FHL1 ZFP36 FDPS RBP4 MRPL18 MMP3 ZNF267 MSMO1 HMGCS1 PNRC1 CYP1B1 TRIB1 GBE1 ICAM1 EIF1 MRPS6 COL2A1 TMBIM1 LIMCH1 FOXC2 LTAP1 SSR2 ZNF395 RSL24D1 SOD2 TOP1 MT1F BIRC2 TIFA TNS1 GALNT15 HNRNPA2B1 C1S NFKB1 MAGED2 DHRS3 RGS16 C11orf96 SAV1 IER5 PDLIM4 BTG1 TPI1 HAPLN1 S100A11 PCSK1N HIVEP1 KLF10 ETS1
Column: Table1.XLSX-HomC-Unnamed_0
Caption: Click here for additional data file

Genes (557): PGM2L1 RBM3 NNMT SNAI2 ARID5B ECRG4 PRELP CAVIN3 FBL BRI3 BEX4 PLP2 BUD23 UBB ANP32B HAPLN1 TENT5A TIMP2 NDUFB2 HNRNPM S100A1 TRA2B DDX3Y GLI3 FRZB INTS6 TIMP3 ABL2 GADD45B BCAT1 FN1 CLU RARRES2 BTG1 FAM114A1 ESD NTRK2 MDFI PALMD BGN NME1 FXYD5 DDIT4 CCN2 CCN1 CRYAB SESTD1 HNRNPA2B1 BEX5 MAP2K6 MCRIP1 HNRNPD GNG11 C1S FOXC1 PIM3 S100B MRPS6 COL11A2 CUX1 DEPP1 LRMDA LBH GAPDH IFITM3 GADD45A ITGB5 IRF1 PIK3R1 CCND1 ITM2A LIMA1 SERBP1 LTBP3 SERPINA5 PMP22 TPM2 SERPINI1 KLF13 NUCB2 CD81 SELENOS BEX2 EFHD1 VSIR KRT8 HIGD2A CILP PMAIP1 RBPJ ITM2C PDLIM4 LDAF1 PDCD4 TNFAIP6 KPNA2 NDRG1 JUNB STC2 PDGFRL ABI3BP MFGE8 PTPN12 COL27A1 DIAPH2 ASPN ACSL3 ALDH2 S100A13 IGFBP7 DLC1 CLMP ID2 PITX1 ZBTB7A MAML2 CLEC3A ITGB8 ZEB1 ID1 TCEAL2 LRRFIP1 ANK3 POLR2K TNRC6B PNN COBLL1 ILF2 DIXDC1 NHERF2 ZFP36L2 MXI1 H1-10 PELO TSPAN4 EIF3J CLINT1 MAP4K4 TAX1BP1 CTSK ENPP1 TLE4 DDIT3 LUM INSIG1 HOOK3 TCF4 FGFBP2 SERPING1 MCFD2 COMP YBX1 RPN2 SEC61G CANX TGFBI CFD PLAAT3 CSTB SCIN FSTL1 SPTBN1 RBP4 TXNIP HCFC1R1 CBX4 INHBA BAG3 CHAD TMEM100 CCDC186 FGFRL1 IFI27 KRT18 POLR1F RIOK3 FDPS GTF2B ENAH COPA CEBPD ARL6IP5 HEXIM1 HS3ST3A1 GPC6 SPINT2 PLIN2 MELTF APPL1 SLC75A1 C6orf62 CHPF B2M ETS2 TMEM204 RBFOX2 TNC NUDC PLA2G2A LDHB ISLR SOX4 COL1A2 RACK1 SH3BP5 TPI1 RRAS PRG4 NFIL3 CRLF1 TMEM45A VAT1 CAST PLS3 GLRX RGS2 SORBS2 ZNF503 STK38L IER3 NBL1 TMEM47 STIP1 PALLD AHNAK2 ZNF385D IGFBP2 CHI3L2 SOCS3 CRTAC1 CCN6 TTLL7 PCSK1N CPE TPM3 IRF2BP2 CDK2AP2 PLAUR TACC1 CYBA BEX3 AP2S1 TSPYL1 CAPS EIF1AY SOD3 BMP2 FTH1 NRP2 TPD52L1 KAT6B BNIP3 PPP3CA SRPRA NR4A1 YIPF5 YPEL3 KDELR1 FIS1 CDK2AP1 PTMA BHLHE41 GYPC TMSB10 PPFIBP1 ORMDL3 RETREG1 IBSP SSR2 DUSP1 DDX5 COL3A1 ADH5 H3-3B LRIF1 WSB1 COL11A1 AHNAK UACA SWAP70 RAB34 SNRPD1 CCND2 GDF10 RSRP1 VEGFA ATP2B4 TMEM50A KCNMA1 ZNF106 TF PSAP EDIL3 NXPH4 DPYSL2 SGCB CALD1 NRN1 MT1M CYB5D2 ANKH CAV1 AOPEP CETN2 FST CD44 PSMB8 CDO1 GPX1 CDON SNORC CYP27A1 ADAMTS5 SEPTIN11 PLEKHA4 HTRA1 CAMK1D SELENOK CFH ZEB2 RAMP1 SLC14A1 MYO10 PARK7 PLOD2 LMNA SLPI FGF2 AEBP1 S100A4 NUDT4 SEPTIN10 TYMP BZW1 IFITM2 DDX24 ZNF385B BRD2 SDC2 LDLR MXRA8 MAN1A1 MAP1A YTHDC1 MIA TRPV4 IDI1 EIF1B SEC61B IL1R1 SAR1B TGFBR3L PDGFRA JUND GEM MAP3K8 HILPDA PPP1R15A GJA1 PAIP2 COL9A2 SSR4 KLF9 ARRDC3 TMOD3 ZFHX3 CD59 CNTLN NFE2L1 FOXA3 SH3D19 COL12A1 DDX21 S100A6 AKR1C2 PRPSAP1 PRRX1 CCDC59 HNRNPA3 MAFB IFI16 CD14 GLUL PABPC1 UGP2 NFKBIZ STING1 CTSF CDC42EP3 ZFAND2A FTL EEF1B2 GRN GPX8 LTBP4 DKK3 CSDE1 LOX CAPN2 APLP2 PSD3 RCAN1 SOD2 ANXA11 POLR3D ACAN IER5L DAB2 DDAH2 RNMT MT2A SRSF7 ENO1 COL9A3 EIF5B NEBL LRP1 TOB1 FUS NUPR1 SCD YWHAE LGALS1 NAP1L1 COL6A2 CALCOCO2 ADAMTS1 PDPN LAYN NAV1 TOMM7 TES GPX3 RGS16 MGST3 BAMBI CYCS KCTD12 NUCKS1 ATL3 PLPP3 SCRG1 TUBB2B BMP4 CHI3L1 PSME1 VPS13C HES1 LY6E EMP1 VCAM1 RBMS1 PYCARD SLC26A2 CAVIN1 TSPAN3 SELENOW HLA-E FXYD1 TAGLN2 VAMP5 SGK1 ANXA4 H1-0 BLVRB NDRG2 SPTY2D1 PLAC9 GALNT15 PHLDA3 TSPAN6 NFKBIA ARF4 ID3 TPM4 RNH1 JDP2 MYADM CHRDL2 CAPZB BCAS2 PNO1 WWP2 IGFBP5 CXXC5 COL6A1 GPM6B APOD TSPYL2 SMIM14 MYL9 SPARC COL6A3 SNX6 SERPINA1 ECM1 GALE PDK4 RAB13 SLC38A2 KIAA0040 SQLE HNRNPDL SP100 LAMTOR2 HOXA6 RRBP1 SOX5 KRT10 UQCRH FBXO2 FAM89B OGN VIM SLC25A37 TNRC6A QSOX1 TMED10 SSR3 COL2A1 ALDH3A2 CTSD REV3L CMPK1 C11orf96 SLC38A1 DMKN CHORDC1 PFN1 CYTL1 XBP1 TMSB4X STK26 ZFP36L1 LITAF CUTA SNU13 MT1E TGFB1I1 PCOLCE2 EPB41L2 XPC MMP3 CLIC1 ATP1B3 BCL2 C1R KLF6 LPIN2 ANXA5 MAFF GLIPR1 ITGBL1 HNRNPA1 DSP COL5A2 GSTM3
Column: Table1.XLSX-FC-Unnamed_0
Caption: Click here for additional data file

Genes (655): MAT2A ARHGEF19 STC2 CCDC107 CAPNS1 ATP5IF1 PAK2 TCEAL9 BEX3 ARHGEF2 NOP53 HLA-B SRPX SON PCOLCE AGTRAP MRPL18 FGF2 RHEB S100A16 SPARC SFPQ ERF DDR2 MAP1B P3H2 NDRG2 PCOLCE2 SPAG4 TSC22D3 EEF1D STMN1 OPTN PACSIN2 TIMP3 NXPH4 COL6A3 APLP2 ATOH8 CLIC3 FGFR1 VEGFA UBE2S PAPPA S100A11 TGFBR3L CYTL1 CDKN1C TRAPPC1 WSB1 CREB3L2 CRYAB COMT MT3 ANGPTL4 BCAT1 PDCD4 CD151 HMGCS1 H1-10 TCEAL3 CYB5R3 CD81 TBCA CMTM8 OMD SMIM29 LBH PCSK1N DSG2 SRSF2 MGP BZW1 FAM162A GOLGB1 PGM3 MT1F TPM4 PDE4B ENPP1 BEX4 SEZ6L2 CCN1 RRBP1 PID1 TM4SF1 COMP FUS TSC22D1 HLA-C JUNB PPP1CB SH3D19 TYMP CRLF1 CCDC124 TCEAL6 DNER FMOD FOS SLC16A1 C11orf96 REX1BD COPS2 ADSS1 BEX2 YIPF3 MDFI CALD1 LAPTM4A SLC39A7 SOX5 NUFIP2 CDK6 SGK1 IGFBP4 CDV3 COL27A1 PPP1R16A EDIL3 ACTN1 MT1E NGEF ISG20 ZMYM2 NDUFB2 CHAD PHIP ARID5B RIOK3 SDC2 SYNM TIPARP NRP2 TRMT112 IER3 EEF1A1 RSRP1 ETFB RARB RBM3 LPP PMM1 ITM2A ANXA1 FKBP14 SMOC2 AKAP9 PDIA3 CXCL14 PTPN11 CIRBP CIB1 TFPI MARCKSL1 CD14 THNSL2 RPN2 SH3KBP1 TCF4 CITED4 H3-3B ANP32B BTG3 UQCRC1 ERGIC3 H2AJ IER5L LDHB NFIC TIAL1 FIBIN ATP6V0E1 CIAO2B FOXA3 SERPINE2 RIPK2 INHBA IBSP IQGAP1 TAGLN2 YTHDC1 NMT1 GNAI2 PIK3R1 YPEL3 NABP1 MICOS10 ITGA10 LMNA ADIRF LDHA SDF2L1 GPBP1 ERICH1 FSTL3 ABI3BP TENT5A COX7A1 UPP1 SORBS2 COX5A UBE2R2 EIF4EBP1 RGCC TMEM98 MRNIP MTSS1 BIRC3 TXNDC17 PPP1R15A OAT CKS2 PLAC9 SNRPB SERPINH1 CCND2 ERG EIF4A3 IQSEC1 BOC PDCD5 FDPS KDELR2 SSR3 GPM6B TMSB4X SQSTM1 CCT8 GLRX CD55 HEXIM1 CBX5 IDI1 IGFBP7 PCF11 SLC1A1 PLP2 RTN4 COL6A2 JAK1 CFH SELENOP HS3ST3A1 REEP5 MAOA DDIT4 CBLB CAPG HMGB2 SMIM5 SLC14A1 CALR HTRA1 S100A4 VAT1 GPX3 DAAM1 MT2A RASD1 CSTB CCDC186 SERTAD1 WWP2 FOXP1 SLC44A2 PGM2L1 ERRFI1 VKORC1 HES1 HNRNPR EIF3H OGN SESTD1 KDM7A TMSB10 COL10A1 FGD4 MORF4L2 TNFRSF11B BBX PTTG1IP DYNC1H1 MYDGF TPD52L1 TIMP2 SOD2 CILP MAFF S100A10 ADAMTS1 SLC7A2 GPC6 ARRDC3 DSE PCBP3 MMP3 GOLIM4 SPOCK1 CDO1 ARHGDIB SEC61B AKAP12 HLA-G GMDS SPP1 RHOU FOSB S100A1 YME1L1 EIF3L LAMP1 NR4A1 GALNT15 CLVS2 SPINT2 PHLDA2 PDLIM1 CHI3L1 PRELP SRSF7 NFIX UQCRB ABI2 BHLHE40 QSOX1 LMAN1 EGR1 LRRFIP1 TSPO CALM1 MRPS6 CLU BGN SHMT2 MYL6 PLK2 TIMP4 TSPAN4 MT1X RERG TXNIP KLF2 ELOB RARRES2 TMEM50A RBM25 CAST FNIP1 DYNLT3 SRI LGALS1 TPT1 ZFP36L2 CA9 SH3BGRL3 COL11A2 EIF1 NFAT5 PRDX5 CLEC3A NFIB BHLHE41 HNRNPA2B1 VIM ADSS2 MT1G PLD3 ZRANB2 CHI3L2 LTBP3 LDAF1 CCN6 CHRDL2 NOSIP AKT3 AXL ARG2 RAB13 PDIA4 NFIL3 COL2A1 ZNF503 SH3BP5 CCDC88A FST SLPI RRAS TCEA3 HMGB1 EIF5A HEBP2 RAMP1 CRIP2 HNRNPA1 CEMIP2 NUCB2 MEF2A SULF2 GPRC5C EPB41L2 RCAN1 RBP4 PPP1R14B SCARA3 EGFLAM DDIT3 CDA STK38L CNMD TCF25 LDLR PLA2G2A PTK2B HNRNPD WIF1 GADD45A TUBA1B REEP3 CCDC68 HMOX1 PMP22 TF IFITM1 SF3B1 ZBTB16 VSIR PARVA FBXO30 COMMD6 RBPMS CDKN1A NEU1 IFITM2 NEBL PRG4 CEBPD ATP5MK STAT3 SSPN POLR2A TCEAL2 DMKN DDIT4L EVA1B PDIA6 DUSP1 MT1M MELTF A2M NTAN1 MXI1 KDELR1 NASP RSPO2 PDGFA AP2S1 PITX1 CRTAC1 FAM89B ZMYND8 HMGN2 BRI3 EEF1B2 ZNF395 TMED9 DDX5 CHMP1B HNRNPDL IGFBP6 NFIA REXO2 PTGES TCEAL4 DSP B2M MEDAG SQLE NIBAN2 RNH1 IER2 FGFR2 MANF NDRG1 EPS8 TSC22D2 C15orf61 CAVIN1 SVIL LOX NOVA1 VGLL4 TMOD3 BTG2 ERO1B MXRA7 NACA GAS6 KLF4 NUCLEOLIN AKR1C2 SCD APOD ANXA2 ABL2 JUND AKAP13 SRGN H3-3A NICOL1 USP47 ADM PMEPA1 NPC2 EMP2 MAFB FXYD5 TSPYL2 PKN1 CSGALNACT1 FBL SNAI1 CLIC1 MRPL51 CP CARHSP1 KIF21A TRIM29 RCL1 ZKSCAN1 GEM H2AX UQCRH HIF1A NAP1L1 OAZ1 FN1 GLUL CCDC85B CAPS PHLDA1 RBBP6 CKB COLEC12 G0S2 VTI1B MCFD2 INTS6 C1orf21 NT5E GDF10 P4HA2 SOD3 PPIB BEX5 ZNF207 PLPP5 TRA2B CAV1 STK26 UQCR11 NUCKS1 TOMM7 NNMT CITED2 CYBA USP53 PIK3R3 FTL TGFBR2 ZBTB7A H2AZ1 TPM2 PLK3 YWHAH CCND1 CNPY2 HLA-DQB1 AHI1 COL11A1 CCN2 FRZB RETREG1 NME1 RGS2 JOSD2 RGS10 EEF2 GMNN PPP1R10 SKIC8 TBCB IL1R1 SERPING1 SSR1 FOXC1 IER5 ELF1 PUS10 AHNAK KLF6 VASN BRD2 LSP1 HNRNPAB CDK2AP1 C12orf57 DDRGK1 SRSF3 RCN3 RND3 S100B GDI2 LY6E HSBP1 PAPSS2 HAPLN1 SPTY2D1 PLAAT3 SLC26A2 NBL1 APPL2 FHL2 AQP3 SNX3 COL9A3 CHURC1 S100A6 DYNC1I1 P4HB DCN HNRNPH1 HLA-E CTSK SERBP1 CRTAP DSTN CCND3 CLTB EIF3I MPST MEF2C AHNAK2 UTRN ARL3 HNRNPM SNORC HBEGF CPE SLC75A1 HNRNPA3 DDX3X EMP3 CTSF SLC40A1
Column: Table1.XLSX-preHTC-Unnamed_0
Caption: Click here for additional data file

Paper: PMC9685414
